Paper: PMC9675452 (part 2 of 2)
Source: Rummagene, which extracts columns of genes from supplementary tables. Genes are given as human symbols even where the study used another organism, and not in the table's order.

Column: jciinsight-7-162101-s237.xlsx-DEGs-Hs_Hipp_Term-v-Pre_Down
Caption: Supplemental table 8
Genes (565): MLLT11 FAM76B CCNB2 ARHGAP11A CDH2 SFPQ LIN7C TMSB15A CNOT6 SQLE SOX11 KIAA1549 KIDINS220 RMI1 TDG NELL1 PPP2R5E ZNF836 PRUNE1 ST18 NFE2L3 SIAH1 AMER1 NIPSNAP3A SP8 EXO5 UBTD2 ZBTB34 ST8SIA2 DHX57 KLHL7 LEMD1 SMC4 SLC44A5 CSRNP2 TFAM AGO4 TUBA1A TMPO PCDHA13 DTD1 ZNF33A NNAT UBFD1 HNRNPAB KIF15 JPT1 SEPTIN3 PANX1 PPIP5K2 PAK5 MUC3A HAUS1 XPR1 MPZL1 CSE1L SNX7 NEUROG2 KLF8 COTL1 DLX2 CHRNB4 ZNF84 PCDHA9 ZNF772 B4GALT5 IP6K2 PCDHA7 DTX4 MCM6 CBLB NCOA5 TUBA1C ADGRG2 KLF7 SDC1 N4BP2 CRACD KHDRBS1 WDCP HCN3 CGGBP1 PCDHA4 ZSCAN2 BUB1 NTF3 CAVIN4 RND3 KLHDC8A ARL4D NETO2 PAK2 GART EIF4G2 SF3B3 DAAM1 ZKSCAN2 ZNF821 SLA FAT4 NPY1R RHOV RACGAP1 ARL10 TOP2B RFLNB RBM3 ZFP14 JUP DLGAP5 ZNF512 TMEM169 TGFBR1 RHNO1 EIF4A1 NUP205 DBN1 CCNJ SCAND3 TTC28 IGFBPL1 PRSS12 FZD7 ST6GAL2 SKP2 TCF4 TMSB15B PLS3 MFAP3 PWP1 RALGPS1 ZNF215 KIF11 KLHL25 FSD1L LRRC3 FOXG1 PDZRN4 DLX5 CHML SPAST SCYL2 PKIA HDAC2 SSTR2 DDX5 GNE RNASEH2A TMEM150C SPC25 PRC1 GNG2 MYCL NDC80 IDH1 FRMD3 NECTIN3 NFYA SP9 SPIN1 LDAF1 PNPLA3 KLF12 NSG1 PCDHA6 NRP1 ZNF286A BACH2 NRP2 CASP3 TTC13 SP4 ANKRD50 SYT4 CTTNBP2NL NOL11 TSPAN2 DPYSL2 GRIP1 CENPH NUP160 KIAA0319 SRGAP1 SVBP KDM2B TMTC4 RBM12 SSRP1 PCDHB10 RRM2 MAPK8 EML1 IL17RD SOWAHC EZH2 GPRIN2 SATB2 APEX1 FEM1B RNF2 ZNF436 RUFY3 TUSC3 RRM1 MCU MCM4 ZBTB6 SKA3 GPC2 USP3 PYGO1 NUP93 TCP1 PCDHA3 ASXL3 CDKAL1 CEP170 ZNF93 CTPS1 TEX10 CDC42EP3 TAF2 HMGCS1 MKI67 CAND1 SYT6 NGFR ATF7IP RPL22 PCDHB2 CDC20B IGSF3 ILF2 RCBTB2 TMEM35A ZBTB5 ULBP1 PARP6 KIAA0408 PPM1D KLHL35 ZWILCH MCUB SLCO5A1 IVNS1ABP PHF6 PCDHA10 CCDC71L MYBL2 MATCAP2 ACTL6B NEXMIF YWHAQ TUBB3 CCNB1 TMEM131L TCF19 MLLT3 MARCHF1 CX3CR1 HSF2 TTK EPC2 CLASP1 PDZRN3 CDCA7 SMC3 EPHB2 SPINT1 RUSC1 ZNF445 ODC1 PCDHA2 ANKMY2 EPC1 NEDD4L ISLR2 SESTD1 LRCH2 PDIK1L PCDHAC1 RNGTT RPS23 LHX6 DCX ZFTA SMAD4 EPCAM PTX3 PAFAH1B3 ACLY NTSR1 ARL9 KDM4A GFPT1 OCIAD2 MAPRE1 EVC COMMD2 DSCC1 EIF3L OBI1 PREP FUBP1 BZW2 TOX3 UBXN2B DCC RBFOX2 PPBP ROBO1 REEP1 NFIB PCDHA11 RFX7 NONO HSDL1 KCNRG PCDHA12 TOP2A SEMA3C DAB1 RNF145 ULBP3 DDX19B PRKX ZNF292 ZBTB8A ACVR2A ZNF711 ZEB2 MEX3A KLHL9 GPR139 DACT1 ZNF627 ACAT2 PRIM1 SETBP1 PCDHA5 KDM5B PCDHA1 EPHB1 PBK TRPC7 YBX1 CIB2 NARS2 DEK TRAFD1 KLF11 MELK ZSWIM5 HMGN4 CRMP1 LIPG PDE7A VASH1 PJA1 GMEB1 PROKR2 AP3M1 MPP3 CCDC184 AADAT KDM1A PANK3 PPP4R1 APOL4 MTSS1 CCDC90B DPYSL5 SPSB4 DDX6 SMARCAD1 CENPF GPR85 DYNC1I2 MCMBP NFIL3 ARPC5 TRIP13 B3GALNT1 PLK4 XRN2 CCNI DYRK2 FAM117B PTPRO SS18L1 DTL PLXNC1 SLC39A6 NUP88 CENPU PHF21B NUP107 CADM1 MYCN EOMES TRIM24 TPX2 GINS1 RNF19B ZNF239 ST7 ZNRF1 ZFPM2 LMNB1 LRRC55 GNAI3 RNF182 STK32B SOX4 RAE1 WDR76 LSM11 INA SLC18A3 ZNF704 CDC42 POLR2B FNBP1L PABPC3 INTS7 MAPK6 CCNG2 MACO1 MSTN NEUROD1 NKIRAS2 SCGN GAS2L3 STMN1 TSPAN18 PGD MB21D2 SEZ6 PAPOLG XRCC5 STAG1 SMARCB1 VCAN HNRNPA0 LRRN3 ARG2 CCT6A ZBTB18 HNRNPH1 NDC1 GSTA4 PPM1G MCM7 DLX1 PABPC1 ZNF682 ZNF669 FGFBP3 ZNF776 HNRNPA1 FBXO30 NPR3 MTCL3 B3GNT5 ZNF253 CENPV CXADR CHRM5 GLRA2 ADNP VASH2 DRAXIN PRR19 NHLH1 STX7 STMN2 CXCR4 PCDHA8 RBMX BRME1 HMGCR BCL7A SBK1 RFC3 TRO MBTD1 NCAM1 NLN DNAJC9 CHODL SH3GLB1 FAM110A WNK3 RAC3 NCAPH MCM2 NUDT11 TBC1D30 ADAMTS3 TRIM13 HMGB3 INSM1 SEMA4G CCDC112 DHX9 TUBB IRGQ EFNB3 KRT19 TTC27 NKAIN1 MAPT AKR1C1 SCN9A ZNF33B SUPT16H PGBD1 SMTNL2 EPHA3 MEX3B COA7 GRPEL2 LPCAT1 TNPO3 PPP1R14C TNKS HNRNPA3 MARCKSL1 MMP24 RRN3 MACROH2A2 RUNX1T1 GDAP1L1 SCRT2 ZNF697 ADAMTSL1 NCAPG ADRA2A DPYSL3 LBR ZC2HC1A PPP2R3A SRPK1 FBXO5 IGSF9 PBRM1 SRD5A1 CBX3 DOK4 AZIN1 ATAT1 NREP APAF1 TRIM67 SIRT1 GPRIN1 NEO1 PBX1 WFDC2 NRAS ZBTB12 PLAAT5 ZNF300 MEX3C KCTD7

Column: jciinsight-7-162101-s237.xlsx-DEGs-Rh_Zhu_Hipp_Term-v-Pre_Up
Caption: Supplemental table 8
Genes (555): KCNF1 CDK18 RAPGEF5 PIP5K1C SYN2 PNMA8B HAPLN2 TBKBP1 SPARC NKX6-2 C2CD2L KANK1 MIGA2 CBX4 NCDN ATP1A3 PKM KLK6 TOLLIP SYNPO TXNRD2 MPV17L2 PDGFRB TMTC1 C16orf89 NEFH ACTN1 TOM1L2 KCNAB2 COX5B PRDX5 PYGM EFR3A PPFIA4 GALNT9 RNF112 STIM1 MAG GSN PAQR8 PIK3IP1 ALDOC GPD1 ASPHD1 FGFR3 MAPK8IP2 THY1 NISCH WIPF3 MAP3K10 TNS3 PLLP SYN1 DGKZ OTUB1 CA11 NDRG4 EEIG1 BAP1 PHYHIP PRR18 AIFM3 CPLX1 NIPAL3 CHRM1 ADGRB2 DAPK3 BCL6 TNK2 ROGDI PLAAT3 TF NPTXR AK5 RGS14 SLC12A5 PDYN SGSM2 GJB1 KCNJ10 SLC30A3 GALNT17 RAB26 NECAB2 MYH14 NGB GFAP TCEA2 NPTX1 GPR155 FURIN FAM131A TAMALIN INSYN1 PAMR1 CNTNAP1 STX1B BTBD3 C1QL3 FOXO4 TPI1 COL6A1 MAP1A RAB11FIP5 YJEFN3 UNC5B MZT2B CD81 DUSP3 CLDN11 RGCC PSD IDS AGT SERPINF1 IL34 DIO3 BCL2L2 IDH3G ZDHHC22 FBXL16 WFIKKN2 ETNPPL COQ8A RTN3 PAPLN NEURL1 TMEM59L SLIT1 SV2B ADAMTS4 EXTL1 RASL12 LGI4 SMIM45 SMOX COL1A2 HSPB8 SLC48A1 SLC7A8 CEND1 COL1A1 PTGDS ABHD12 MMP17 ADGRA2 TMEM132C NAPB COL3A1 ANGPT2 HPCA CEP170B MATN2 PCP4 APLN MYRF ANXA11 NR1D1 NAT14 DCXR S100A1 SLC25A22 CLUH ATP1B2 HRH3 GOT1 PLEC RTKN TRMT61A RAP1GAP CACNG3 MT3 PAM NETO1 ABCA2 SLC22A17 SNAP25 TMEM184B ECE1 AGAP3 ALOX15 LGI3 BSCL2 PTGES2 PRKCG BSN FKBP2 BCAS1 ANKRD33B FHL2 LZTS1 JADE2 VAMP1 VWF RAP1GAP2 SNTA1 RUNDC3A PPP6R1 NSMF NKPD1 SDC4 DNAL4 UBALD1 TTYH2 CSRP1 BIN1 SPOCK2 NHERF1 ENPP2 COL9A2 PLEKHG3 CA10 TMEM8B PLEKHB1 SCN1B ZNF385A PANX2 DAGLA MAST3 FIBCD1 ABTB1 ERMN PDK2 SLC25A23 DMTN ADAM11 SIRT2 ERF KCNJ9 PFKP TPCN1 IGFBP3 TXNIP KCNG2 SHANK1 SHANK3 SPTBN4 RAMP1 VEGFA CPNE6 HTRA1 SHH TUBA4A SLC24A2 EGR1 OLFML2A BBLN MICAL2 CORO6 SOX10 ARHGAP44 NRGN S1PR1 MBP ST6GALNAC6 NOS1AP CBX6 MT2A SYP ZNF488 RIN1 RARRES2 CMTM5 FKBP8 PELI3 ALDH1L1 CAMTA2 KCNN1 KCNIP3 ICAM5 YPEL4 DPP6 ATP6V1B2 PC ANGPTL2 OPLAH PACSIN1 IGFBP7 DLG4 TTC7B SNPH KCNIP2 ARFRP1 APOE TNNT2 SOX8 TIAM1 ITGB4 KCNA2 CHDH FMNL1 CIB2 WIF1 CDK16 GABRA5 LMTK1 ADCYAP1 GRIN1 RAB3A DGKQ BAIAP2 RHBDL3 KLF16 TMEM151B CPLX2 CTXN3 CPM CLU SNX8 CALM3 ITM2C FAM163B HSPB6 KCNH3 DNM1 SNCG PAQR6 CYP46A1 GAD2 TNS1 GRK2 TESC CRYAB SLC25A11 NTSR2 COL9A3 GFOD1 SPNS2 MAPK8IP1 GRIN2A NCS1 MGLL CPE KCNH1 CNP GPR162 RHOB NDRG2 NDUFV1 CHGB CABLES1 RTN4RL1 NCKIPSD DVL1 CABP7 SPRYD3 TSPYL2 TIMP3 TSPAN15 KCNA1 FAIM2 C1QTNF1 IQSEC2 COL5A3 PGBD5 GPR101 SEPTIN8 ATG13 NTNG2 CST3 MAP7 SLC4A4 PDE2A NCOR2 SCN2B CHN1 CACNA1I NPTX2 MED29 SH3GL2 WASL GABRA1 EHD3 SYT17 GPR37L1 RAPGEF4 AQP3 CTSB DAAM2 PCSK1 VXN CARNS1 EHD2 CYP27A1 ITPR1 SERPINE2 SEPTIN4 SLC25A18 SLC6A1 UGT8 CAMK2N1 GAL3ST1 TANC1 HPCAL4 TNIP1 STX1A NRN1 PADI2 JUNB CHRNB2 HBB SULT4A1 GABARAPL1 CLPTM1 PCDH8 PLP1 MAL TNR EPAS1 ATP6V0E2 QSOX1 INPP5J IRAG1 CACNG8 GJC2 PIP5K1B PTK2B CAMK2B SCG2 FAAH SYT12 PPP1R14A ZER1 PCDHGC5 SPARCL1 SEMA6B SELPLG KCNJ4 FGFR1 PCP4L1 NPY2R UNC5A JPH3 PPP1R9B TMEM130 SCAMP5 HSPA2 TMEM151A TMEM125 OAF DBP TMT1B LRRC8A VSNL1 SLC17A7 SREBF1 BAIAP3 CHLSN ITIH5 CAMK2A CARTPT SLC9A5 DLGAP3 PTPA CYC1 SNCB DDN CASKIN2 HDAC11 NACC2 CLMN PIN1 SLC6A17 PLXNB3 VSTM2L USP2 MYH9 PPP1R3F SSTR3 FA2H SLC60A1 APOD ZBTB7B GLUL ALDH1A1 FAM107A KCTD17 MAP2K1 CEBPB TOMM34 OPALIN HLF VGLL3 CCN2 GABRD SELENOP MTCH1 MOBP DUSP7 PDE1B NTRK2 SDS ATP5F1D EGR4 EML2 TEF ARHGEF25 DOC2A TMEM222 MBD3 DGKG MINK1 GPRC5B RASL10B EFEMP1 PLD3 CNNM1 SEMA3B TIMM13 SUSD4 WBP2 RGS4 KCNT1 AHCYL1 MCHR1 GUK1 OMG BHLHE41 VAMP2 SLC25A45 NFASC PRNP OGDHL TP53INP2 PTPRN2 RBFOX3 HEPACAM PDE4A ZBTB7A GPR158 SLC8A2 ANXA6 CXCL12 SELENOM PDK3 PER1 ATP2B3 GNG7 CLTB PPP1R1B ENHO WFS1 GAPDH MEF2D PLPPR2 AGAP2 RASSF5 AP2A1 CNTN2 PRELP DDIT4 KCNJ11 ATP1A2 RASAL1 ACSBG1

Column: jciinsight-7-162101-s237.xlsx-DEGs-Rh_Zhu_Hipp_Term-v-Pre_Down
Caption: Supplemental table 8
Genes (258): GAP43 CCNH R3HDM1 PBRM1 TUBB3 ETNK2 NFIB IDH1 EZH2 RALGPS1 SCN9A TNC PRSS12 XPR1 DUSP4 LRRN3 MATCAP2 SOX12 MLLT11 TAB3 PHF6 PCDHGC4 ZNF704 MAPK8 SLC44A5 JAZF1 NEXMIF SWT1 CFAP43 TRIM36 TNPO1 CC2D2A SYT6 FBN3 PLXNC1 CHODL HSDL1 ANKRD50 AZIN1 CCDC112 INTS8 CHML DPYSL5 FAT4 PYGO1 CACNG4 RBMX TMEM131L TTC28 MEIS2 DOCK7 NPNT AP3M1 IGSF9 DCC SOWAHC TCF4 B3GNT5 RUNX1T1 ATP8A2 ARL4C CCP110 KIF2A BRD10 KCTD7 BACH2 EIF4G2 RGS17 GCNT2 TRIM2 PKIA NYNRIN MKI67 PGGHG FAM117B DLX2 ASPM ST8SIA2 FRMD3 EEF1A1 KIAA0319 HDAC2 DNALI1 FBXO30 NRP1 PGM3 PANX1 ANKIB1 NKAIN1 RND3 MEX3A ASXL3 AHNAK2 FCHSD2 VEPH1 DPYSL3 ARHGAP28 MTCL3 STMN1 FNBP1L CXCR4 NR4A3 ST6GAL2 SESTD1 PTPRO RNF152 ZDHHC2 IVNS1ABP IQGAP2 NSG1 PDIK1L RAB3B SLC18A3 NFE2L3 AMER1 UBTD2 ENAH VASH2 ROBO1 SH3GLB1 ZNF471 HMGCS1 PTPRZ1 USP49 CRMP1 COL12A1 CLK1 ISLR2 LIN7C GFRA1 SEPTIN11 STMN2 KIDINS220 N4BP2 SLC39A6 SNCAIP SRGAP1 JPT1 EPHA5 AKAP6 EPHB2 PPIP5K2 OXSR1 CENPF REEP1 NRAS CDH2 DOK4 PRC1 REV3L CCDC88A NETO2 ZNF300 GAS2L3 TMSB15A RNF144A ACAT2 NREP LBR NEO1 PPP1R14C SOX11 GNG2 GPR153 DDX6 MAP1B ZFP90 SBF2 TIA1 SLCO5A1 KLF12 DNAH12 SCN3A KLF7 KCNK10 ZNF682 HMGCR LMNB1 DYRK2 ZNF711 PAK5 BUB1B SHISA2 AGTPBP1 PBX1 CFAP91 CGGBP1 ZEB2 TUSC3 TRIM13 EIF4EBP2 GLRA2 SYT14 GPR161 FOXJ1 ELAVL2 CNOT6 VCAN SLC38A2 CASK SYT4 DACT1 KLHDC8A RPS20 SETBP1 EPHA3 SOCS2 DNAH11 CDK1 DIMT1 SLCO2A1 KLHL23 ST8SIA4 HAS2 LRRC55 TRIM67 TKTL1 MARCKSL1 HCN4 CHL1 KIAA0408 SRSF6 SOX4 RAI14 GAREM1 NTS GNPTAB ARSB THBS1 TOP2B FAM107B RUFY3 ZNF292 CDC20B AGO4 CSRP2 PDE10A SPIN1 ADNP SHTN1 SERTAD4 IGSF3 DGKI TOP2A DAAM1 RNF2 CSRNP3 TUG1 KLHL9 TNKS2 CPNE4 RFX7 MTSS1 USP34 TUBB2B FER DCX CEP43

Column: jciinsight-7-162101-s237.xlsx-DEGs-Rh_Zhu_Hipp_Hs_Hipp_Term-v-Pre_Up
Caption: Supplemental table 8
Genes (123): IL34 PLLP APOD TESC KCNJ10 PPFIA4 S100A1 COL5A3 RIN1 COL9A3 RAMP1 SLC6A1 RHBDL3 VAMP1 ANXA6 CYP46A1 AIFM3 BBLN PRELP CDK18 RASSF5 HAPLN2 LGI4 ALDH1A1 CLDN11 ACSBG1 EPAS1 FAM107A PLAAT3 ABCA2 DGKQ KANK1 ABTB1 CEBPB ZBTB7B CA11 CMTM5 KCNJ4 PAQR8 TAMALIN PPP1R1B ANXA11 GAL3ST1 MT3 ITM2C PLEKHB1 TNS3 PPP6R1 CSRP1 LMTK1 SLC25A18 FBXL16 ALDOC RASL12 EFEMP1 PAPLN WIF1 PADI2 EEIG1 SLC48A1 SEPTIN8 PYGM SPOCK2 TUBA4A GSN RTKN SHANK3 SDS BHLHE41 MBP GFAP MOBP TPCN1 TMEM184B PPP1R14A BCAS1 SPARCL1 MYH14 SNTA1 PLEKHG3 EML2 IGFBP7 GPR37L1 PLXNB3 HLF C16orf89 IRAG1 SDC4 DBP RAPGEF4 SOX10 OAF GPRC5B TNK2 CLU EGR1 NKX6-2 GNG7 SEMA3B GABRD PTGDS ZBTB7A ZNF385A FOXO4 FAIM2 NACC2 BCL2L2 ST6GALNAC6 TEF GUK1 LGI3 PRR18 MAG MAL SYT12 CNP RASL10B PAQR6 MGLL TPI1 C1QTNF1 ADAMTS4 KLF16

Column: jciinsight-7-162101-s237.xlsx-DEGs-Rh_Zhu_Hipp_Rh_AF_Term-v-Pre_Up
Caption: Supplemental table 8
Genes (68): TMEM184B WBP2 BAP1 MINK1 AP2A1 TNIP1 MEF2D PAM MAP2K1 MYH9 NIPAL3 MAL PFKP DCXR SLC25A11 PTK2B CTSB FKBP8 CPM EHD3 BCL6 AHCYL1 ABHD12 CALM3 ATP6V1B2 TPCN1 EHD2 ANXA11 GSN CRYAB EPAS1 CST3 ZBTB7B ERF DGKZ RGCC BIN1 CD81 ROGDI YJEFN3 RAPGEF5 RAB3A ACTN1 ARHGAP44 TNS3 CAMTA2 PLD3 GLUL SPRYD3 IDS MT3 GABARAPL1 PPP1R9B PER1 MBD3 SIRT2 RAB11FIP5 TNS1 DAAM2 MTCH1 TMEM125 MED29 DUSP7 TXNIP GAPDH CSRP1 CYC1 CDK16

Column: jciinsight-7-162101-s237.xlsx-DEGs-Hs_Hipp_Rh_AF_Term-v-Pre_Up
Caption: Supplemental table 8
Genes (26): TMEM184B FAM162A GSN ANXA11 TPCN1 MAL ELL2 TACC1 RRBP1 BHLHE40 STAT6 IQSEC1 TNS3 ETS2 EPAS1 CA2 VAMP8 CSRP1 APOL2 PARP3 ERBB3 ITPK1 ZBTB7B B2M ALDOA MT3

Column: jciinsight-7-162101-s237.xlsx-DEGs-Rh_Zhu_Hipp_Hs_Hipp_Term-v-Pre_Down
Caption: Supplemental table 8
Genes (140): EIF4G2 ZEB2 TOP2B SOX4 CHODL TMSB15A CXCR4 CHML KLF7 SCN9A CRMP1 HSDL1 SYT6 EZH2 TCF4 PANX1 PRSS12 ZNF292 DPYSL3 BACH2 NFE2L3 REEP1 NRAS VASH2 PDIK1L NFIB PPIP5K2 DCX SLC44A5 RND3 PRC1 MAPK8 CGGBP1 ISLR2 HMGCS1 NEO1 TUSC3 ZNF300 SYT4 EPHA3 DLX2 SLC39A6 RALGPS1 LMNB1 EPHB2 RUNX1T1 RUFY3 PTPRO FAT4 IGSF3 STMN2 PBX1 XPR1 FBXO30 DOK4 HDAC2 NSG1 VCAN GNG2 SLCO5A1 HMGCR KCTD7 MARCKSL1 LRRN3 PKIA TRIM67 PYGO1 B3GNT5 FAM117B DCC CCDC112 MKI67 TRIM13 CENPF SLC18A3 CDC20B ADNP SRGAP1 LBR LIN7C IVNS1ABP SESTD1 NEXMIF FRMD3 TTC28 LRRC55 TMEM131L ST6GAL2 SPIN1 RBMX ANKRD50 NKAIN1 KIAA0319 MLLT11 KIDINS220 ACAT2 ZNF711 NETO2 DACT1 MATCAP2 KIAA0408 PPP1R14C DPYSL5 KLHL9 UBTD2 GAS2L3 DAAM1 IGSF9 ZNF704 ASXL3 DYRK2 FNBP1L JPT1 TOP2A STMN1 DDX6 PHF6 ROBO1 TUBB3 SH3GLB1 ST8SIA2 RFX7 SOX11 IDH1 CNOT6 MTSS1 AZIN1 N4BP2 KLHDC8A ZNF682 SETBP1 MEX3A AP3M1 GLRA2 PBRM1 NRP1 CDH2 PLXNC1 KLF12 RNF2

Column: jciinsight-7-162101-s237.xlsx-DEGs-Hs_Hipp_Rh_Zhu_Hipp_Rh_AF_Term-v-Pre_Up
Caption: Supplemental table 8
Genes (10): MT3 TPCN1 ZBTB7B TNS3 CSRP1 EPAS1 TMEM184B ANXA11 MAL GSN

Column: jciinsight-7-162101-s231.xlsx-Lung-Sex-Associated_RNA-Unnamed_1
Caption: Supplemental table 2
Genes (18): KDM5C RPS4Y1 UTY PABPC1 ZFY KDM6A USP9Y DDX3X DDX3Y KDM5D TBL1Y RPS4X RPS4Y2 EIF1AY GOLGA6A HNRNPA1L2 OFD1 MMP7

Column: jciinsight-7-162101-s231.xlsx-AF-Sex-Associated_RNA-Unnamed_1
Caption: Supplemental table 2
Genes (30): CSTA MKI67 SFTPC SH3BP5 RPS4Y1 H4C13 ZFY SMR3B KRT15 MYO7A MRAS DDX3Y HLA-DRA TRAK2 RPS4Y2 KRTDAP USP9Y VSNL1 MXRA5 CD44 UTY EPB41L2 MUC5B PABPC1 HNMT AK9 CST3 CTSE DYM MRO

Column: jciinsight-7-162101-s231.xlsx-Brain-Sex-Associated_RNA-Unnamed_14
Caption: Supplemental table 2
Genes (17): ATP8A2 EIF1AY RPS4Y2 ZFY KDM6A HNRNPA1L2 DDX3X NTS RPS4Y1 UTY NLGN4X USP9Y NLGN4Y LINS1 DDX3Y HBG1 KDM5D

Column: jciinsight-7-162101-s231.xlsx-Final_removed_Sex-Associated-Unnamed_1
Caption: Supplemental table 2
Genes (13): RPS4Y2 EIF1AY DDX3Y KDM6A ZFY NLGN4Y HNRNPA1L2 TBL1Y RPS4Y1 USP9Y DDX3X UTY KDM5D

Column: jciinsight-7-162101-s233.xlsx-Hippocampus-Reference-Human-Fetal-Hippocampus_GSE119212-marker-centroids
Caption: Supplemental table 4
Genes (1435): TYMS SIAH3 PTPRR A2M HOPX MRGPRF NDP NODAL EPHB6 NPL NR4A1 SCGN EGR2 NXPH4 CDIN1 ZHX1 SMARCD3 TRAF3IP3 IGDCC3 HBA2 S100A8 CD34 ARX DAB1 HOATZ SLC32A1 SORCS3 EEF2 NUSAP1 KLRD1 SYT2 TENT5C ISLR2 HSD17B14 LY9 ZIC5 P2RY14 RNASE6 NEUROG1 EPHA5 KNL1 CAV1 CCDC3 OLFML2A SPATA18 ZFPM2 BCAN ST8SIA5 SCNN1G TYROBP ZAP70 PRKCA XRCC2 FIBIN YWHAQ SERPIND1 CD5L IL33 LPCAT2 PAFAH1B3 UCHL1 CFAP276 SEMA3G DOK5 MAB21L1 LAPTM5 MYL9 SPRY4 PDGFRA HBG2 H2BC21 C11orf87 HEPACAM SLC44A1 FAM162B TYMP FABP5 NKX2-2 CA10 COL18A1 NPY1R KIF4A NDST3 NPTX1 DAPK2 SLC16A3 NAP1L1 TMSB10 EGFR TNK2 GINS2 TMEM132C PEX5L NRXN3 SULT1E1 DLX2 NRP2 SLC13A4 ADAM28 LRTM1 CAMKV SYNGR3 CSF1R P2RX6 ISOC1 MND1 NMNAT3 CLDN5 PLPP3 LIPA FAP MATN3 TPX2 HBM HPSE AQP4 CD83 DUSP23 ORC1 TNS3 ZMYND10 CITED2 PCLAF CPE LAMC3 IFNGR1 NETO2 CDCA8 LMO1 ACHE KIF11 PDE8B OLR1 CDCA2 TAFA1 ZNF148 RUNX1T1 KLF1 MAP3K9 LRRC1 PAX6 TNR ECT2 CA4 UGT8 COL9A1 ACTG1 PMP2 GDAP1L1 PTN TTYH1 NGFR LMO3 FOXF2 NACA C5AR1 FEN1 ARHGEF15 FAM107A LFNG ASPM H4C3 LILRB4 NCR3 ALCAM RIPOR2 ST6GALNAC5 FCRL1 CRMP1 SLITRK1 DEPDC1 CFAP43 ANKRD35 THRB RTKN BHLHE22 SLC25A26 FAM13A SLC22A23 VSTM2L SMOC2 PRF1 SMARCA2 GPR37 PYHIN1 COL4A1 FAM124B GAL3ST4 SERPINE2 LRRN1 SOX8 DOK6 CLEC14A SIGLEC10 SLF1 NKAIN4 GPR37L1 CX3CR1 MEGF10 C1QA CCDC39 MBP PPP1R17 MMRN1 OTOA SPMIP6 TCF7L2 EDN1 FUOM CDH6 WNT7B CCL5 TRIM47 LTC4S ST6GAL2 RHCE TXN SPINK8 POU3F4 TESPA1 LTBP1 PLPPR5 RGMA GRAP2 SDCCAG8 LIMCH1 NTRK2 CD2 LPAR5 GAP43 RBP1 PROX1 S100A9 DYNLT5 PCNA HPCA ATP1A1 GZMH KCNE4 GZMM IGFBP7 CRABP1 S1PR3 MPPED2 IGFBP5 GPC3 TSPAN13 ADAP2 SLCO2A1 IGFBP4 CD40LG MAP2K3 BUB1 KIF18A LRRC4C GADD45G WIF1 ATP8B4 TMEM119 NFIX WNT4 MEIS2 SATB2 CD84 CFAP157 IGFBP2 CKAP2L CHEK1 FCN1 PCDH20 JCHAIN NEFM SYT1 CTSB THBS1 TF COL6A3 IGSF21 SPAG8 EEPD1 GOLGA7B EPB41 COLEC12 TLL1 CFH SCRT2 MTSS1 FECH HRK DIRAS2 SLC47A2 PCDH17 LHFPL6 ITIH5 MAFB TMT1B TM4SF18 E2F1 LRRC7 CAVIN2 ERG DRC2 EMX1 BMP5 APOD CLXN SLC38A5 CSPG5 NRP1 TMEM163 POLA2 CYP1B1 EVI2A CFAP126 KIF20A FAM216B TBXAS1 ADIPOR1 FLT1 CIBAR2 PLXDC1 RHOH CBLN4 LUM DLX1 MS4A7 NPTX2 KCNIP4 DPYD ANXA5 SMIM1 RASGRP3 CDH4 PTGDR2 CD48 SIT1 EHBP1 NSG1 PIPOX BIRC5 CD22 HBG1 DAAM2 GFRA2 NKG7 CTHRC1 C1QC CUX1 PCSK2 RASGRP1 UBE2C DLX5 SESN3 DIPK1C PDE4B PRDM8 MT3 APLP1 DAW1 CCDC80 CSTA CLIC3 P2RY12 SOCS2 CPNE4 SCRN1 CDK2 LIX1 CCL4L2 CALB2 DIPK2B NR2F2 TP53 GIMAP4 SMYD3 MGAT4C NUPR1 MIMS2 KNSTRN ZBBX PRSS12 IL1B HES5 EDNRA MFSD2A CA12 CSTB KCNJ8 CCK P2RY13 IL1RAP FAM81B FAM181B SPI1 DPYSL3 PTGDS FYN CHD7 TCL1A LAMA2 CDCA3 ITGA1 SINHCAF AFAP1L1 IGSF6 PRRT1 ISLR PPIC IGF2 PPP1R1B PIDD1 FAM111A SSTR1 KCNJ3 ERBB4 EMP3 HNRNPA1 HBB TNC SEMA3E LIMA1 CLUL1 GPR183 DKKL1 LYZ STMN4 ACTG2 CDON SLCO2B1 AKAP7 HPGDS PON2 TEK LRRC71 CD3D CCDC88A NR2F1 FPR1 PKIA SLA FBXO32 MCM2 CD44 FRMD3 FAAH2 COL20A1 PIERCE1 ITGA4 HTR3A RGS5 DOCK8 CHODL SLC8A3 CENPH CIMAP3 COL1A1 NTM RPH3A SLC6A13 KCNC2 CLNS1A CFAP300 GPR17 CD53 IFITM2 POU2F1 ADORA2B FA2H OLIG2 SH2D1B BHLHE41 PTGDR NIBAN3 SOX17 FABP3 PIMREG FCGR2A CLDN11 ACVRL1 NRGN PRSS35 ZIC2 NRN1 MYCT1 PLXNA4 KEL SNCAIP CFD FEZ1 SCRG1 EIF3L HBQ1 HSPB3 PHGDH SELENBP1 ZWINT FOXF1 ZNF536 CCBE1 ADRB1 AP1S2 BMP4 LAIR2 CXCL12 TOP2A LGALS1 HBZ MKI67 S100B RASGEF1B GPR65 ASF1B THSD7B CHI3L1 MEX3A GGT1 NFIA CXADR C3 LRRC46 CHI3L2 CD247 SLCO1A2 FOLR1 RASL12 GPR85 FSTL5 CLEC7A TM6SF1 GLT8D2 IGFBPL1 PENK MCM7 ASIC4 NELL2 ASCL2 ANGPTL2 DENND2D PDZRN4 EDNRB TMEM273 PLAAT4 CDC20 DSN1 EBF1 ABCG2 ZFP36 FYB2 LDLRAD3 DNAAF1 ELFN1 MDFI RRM2 MID1IP1 BCL11A LGALS3 TRH ACAP1 BANK1 ADRB2 FOXP4 WDR38 S1PR5 PTPRZ1 SPIB CD52 GAPT CD69 PIF1 AK7 CHGA CLEC2D FOLR2 TMEM144 PLVAP PTAFR CMTM8 KCNMB4 SEMA3C CACNA2D3 NPTXR WIPF3 GOLGA6L2 CCL3L1 RAD54L ZMAT4 TREM2 TAC3 LILRA2 HMOX1 PBK EML1 RNASEH2A APOL4 COL2A1 SLC6A12 TGFB2 NRXN1 SGO2 CENPF FASLG ARL4A CAPG FGD3 INKA2 RND2 COL1A2 PSAT1 BTG2 SPC24 DLGAP5 ABCB1 IL18RAP NPC2 PPARGC1A SACK1D ORC6 EXO1 CDH18 DBI ZNF365 CAPS GPR34 APBB1IP SGO1 AURKA ATP10B MCUB JUNB TGFB3 ZIC4 CCL4 ROPN1L VWF NFKBID ANTXR2 LHFPL3 CDH10 KIF2C GSN VXN ATP1B1 ASCL1 SOX3 DUSP2 ITGA7 TLE4 SKAP2 ACSBG1 CLEC3B EIF3G DNAH9 VSTM2A STRA6 ELAVL4 CELF4 KLRF1 CPM GSPT2 COTL1 S1PR4 RGR CTSW PEG10 CGNL1 FRZB SSTR2 KLRC1 HEPN1 OSTF1 SAMD3 GTSE1 PDLIM5 OSR1 ARPP21 CNTN1 MT2A BIRC3 VRK1 PLP1 FAM181A CD55 RELN CYSLTR1 CFL1 CORO1C CLSTN2 KERA GLRA3 CH25H HNRNPA1L2 LINGO2 FOXQ1 SEZ6 LPAR6 CYBB COL16A1 CCDC170 NPM1 ECSCR TMTC4 PCSK5 CENPA RPP25 PDE1A EPN2 TSHR NEK2 ERBB3 NECAB1 NTN4 EPHA3 TFPI HBA1 COL13A1 ANPEP IGSF3 MDGA1 GAS2L3 HTRA1 MFGE8 NKAIN3 NPAS3 PDZRN3 CCNE2 AKR1C1 ADRA2A PLEKHH2 VSX1 CSF3R KCNG1 MYRF ZNF521 C1QL2 CD27 CFAP52 VGLL4 LRRC17 PAM RENBP LTB SHISA2 COX6A2 FN1 P2RY8 CFAP45 LIG1 COL15A1 XCL1 RERGL CCDC85A ST8SIA1 KHDRBS2 E2F3 PDK4 FOXC1 KCNJ6 SLC25A21 CDK6 TRAT1 PHLDA3 LPCAT1 PPP1R42 CTSD NCF1 CDC6 ICAM3 PLAAT1 CCNA2 NES PLAC9 ECM1 FRMD4B TOX2 ANKRD66 KIF2A GAL3ST1 DPYSL4 DNER CFAP144 SHTN1 CMTM5 SMS PDE4D CENPE ARHGAP22 MGP MYL4 ADGRL4 RAMP3 MN1 PLA2G7 RASD1 NXPH1 PLAT KIF23 TMEM230 PRC1 PFN2 RAD51AP1 HSPA12B FCGR1A MCM10 DHRS9 RGS20 LY96 CD7 TROAP CCND2 CLEC2B PLXDC2 CXCL14 CFAP57 COL9A3 JAML ZNF462 PPP1R14C BTG1 CRYAB CUX2 VSNL1 TMEM100 EMX2 GAS1 SLC7A5 DUT CEP55 RGS10 MECOM NOTCH3 ZNF503 NRIP3 CTSK CATSPERD MNDA EIF4A2 NHERF2 WNT7A CDH2 IL13RA1 GYPC MZB1 LRIG1 RFX4 SMOX OAF CD3E PLCB4 ZBTB16 SLC22A6 TUBB HES6 FCMR SCML2 KLRC2 POU3F3 TBX21 CDKN1A NHLH2 FZD3 LRRC39 BOC SUMO2 C1QL1 LAMP5 MYH7 S100A1 PLK1 SDC3 C3AR1 C7orf57 SRPX2 KIFC1 AMIGO2 CDC34 FRMPD4 ASAH1 BTBD17 ESCO2 MYOM2 TLR10 DMRTA2 MRPL11 RNF180 BRCA2 CNTN4 CFAP77 FCRLA CLU SNX7 C2CD4B LRTM2 STMN2 FGF9 LILRA4 KCTD16 CD300LF HEMGN SELPLG GZMB SRI NUF2 LHX6 CCNB1 IFNG MYT1L ID2 S100A4 ENPP6 TPPP3 NHLH1 BBLN CDHR3 PCBP3 MCM4 GRIA2 APOC1 VPREB3 ISG20 CSRP2 GAD2 DNAI1 ZNF367 AKAP5 S100A11 GLRA2 STING1 TK1 SFRP2 PCDH9 TBR1 LIFR VSIR PGF VIM LCK ATP2C2 ITGBL1 PCSK1N TLCD4 ATAD2 FGF12 DLGAP1 TAGLN2 SYNPR FERMT1 SETD7 FXYD5 CD160 CFAP90 TESC BCAS1 MCM3 SOX10 TFAP2C CD248 CST7 RASL10A AQP3 CENPK CD68 DHFR MYL6B GRIK3 OLFM2 LSR DKK2 PTPRC GRIA1 XCL2 FANCI NMU GRB14 CPLX2 PTPRT C1S SIRT2 BCL11B COL6A2 JCAD CDCA5 RCAN2 FYB1 CHAF1A CRYBB1 C1orf216 COL3A1 PTPRCAP TRAK1 SPEF1 IL18 LST1 PMP22 GYPB ZNF804A VIP CBLN1 FCGR3A CD79B SOX18 TUBB4A CNTNAP2 PTCHD1 BRI3 LY86 GPX3 TMEM158 CYTIP IL7R EPB42 TIGIT NEUROD2 DUSP10 FLRT3 ABCB10 MYBL2 CSRNP3 FAH EHD2 CAPSL HIGD1B AK5 TP73 CDK18 PTTG1 MAG PCDH18 NT5E NDNF GOLGA8A BUB1B RBFOX1 SOX21 CDC25A TBX2 RFESD FCGRT IL2RG WFDC1 SNAP25 MEST SLC17A6 CEBPB CHADL LHX1 NDRG2 HHIP OMG G0S2 IFITM1 H2AC14 TIE1 GYPA GADD45B THBD DAAM1 SNCA NEUROD1 CAVIN1 EOMES RFTN2 ZDHHC22 EEF1D BGN CAMK2N1 ODC1 PALMD IL2RB ANKRD12 TEAD2 ZNF423 CFAP73 IMPDH2 POU3F2 CXXC5 ASNS CPOX MT1M ARID5B SLC1A3 KLRB1 BMP3 KLHL13 CDH5 FMOD TMSB4X CDC42EP3 ENTPD1 KANK1 ASPHD1 C1QB ESAM CDK2AP1 PILRA RACGAP1 DOK2 RERG TAC1 RHBDF2 CEP83 GDPD2 DENND2B HTR2A CKS2 CHCHD10 RAB31 SAT1 ANXA2 RBFOX3 SLC4A1 PPP1R16B AQP5 STK17B LEMD1 RUNX3 GALNTL6 SOX4 RNASET2 TMEM123 OLIG1 MS4A1 SLC28A1 MAGI2 TBXA2R BCHE TTK MAP1B PLLP LHX5 CCL3 OTULINL DPEP1 SRARP FRRS1L TNFAIP8 WFIKKN2 SLCO1C1 PGM1 LRRC32 COL4A2 QSOX1 DRC1 CNFN ZBTB20 APLN KIRREL3 CXCR4 CEBPD BRCA1 TMEM45B LIMS2 INA KCNIP1 ALDH1A1 BMPER PSMD14 BIN1 CLMP ALDOC NDC80 PCP4 APLNR CD14 KCNE5 ICAM2 SLCO3A1 OLFML3 SFRP1 SLAIN1 VIPR2 GFAP TSC22D4 PDGFRB SNCB EIF4G2 ADAMTS6 MSX1 CFP SHF CDH13 FGFR1 CHRM3 TBC1D10C CENPM MPPED1 SST DLL1 DYDC2 AKR1C2 EPB41L2 MLC1 PPP2R2B ATF3 SLC7A1 HELLS SOX2 EBF3 OGN FOXJ1 NGB C16orf89 LYPD6 ARC GPBAR1 CADM1 HMBS KCNS3 DCN TIMP4 GIMAP7 MLLT11 APOE CDH12 HEYL MASP1 LSP1 AHSP GNAL SAMSN1 PDE4DIP GZMA APP CCDC184 TMPRSS9 MXRA5 STRN SLC35F2 PLPPR1 DNAH12 DACT1 NTRK3 SOX5 CYGB CDK1 ESRP1 ITGB2 RALYL SPOCK3 C21orf58 PEA15 MXD3 CHST8 NEUROD6 DCAF12 PCDH8 NPAS1 NEUROD4 SLC7A11 PCDH19 OTX1 RAI14 PCBP2 NDRG4 TRIM44 NID1 PLPP4 STRADB ANXA4 EDN3 SLC25A3 HJURP MORN5 IER3 FOXS1 RAMP1 EPHA4 DTL LUZP2 SRGAP1 GGT5 ADGRB1 SLC7A7 BPGM CST3 RAD51 SPP1 AUTS2 BRIP1 SLC25A39 CNP RND3 VSIG4 SLC25A37 ENC1 CDKN3 GGACT KDR PLAC8 FNBP1 FUT9 SPAG6 GAREM1 TAGAP ETFB GLUD1 JAG1 PCDH15 FAT4 ABCC8 ATP1B2 CDC45 TRIM9 GSX1 ITM2A CADM2 TTYH2 PLD4 ADORA3 ADGRA2 FANCD2 CD244 BIN2 LRRC3B MLLT3 EEF1A1 VAMP8 ETV1 PLK2 AIF1 ACY3 CD3G ARHGAP29 NCF2 DPF3 TEKT1 TBX18 CCR7 P2RY10 SKAP1 SP9 RGS1 ROBO4 GATM ALAS2 CFAP53 NFIB TCF4 PRAG1 COL5A1 SYT4 NEU4 TMOD1 TFAP2D F10 CIMIP2B CCNB2 SPAG17 IFI27 ARL4D PLS3 CRABP2 AURKB BLVRB ZNF488 BCAR3 C2orf80 CD79A DCX ERMAP ARMC3 CIRBP SOX11 CDT1 FAM111B CARD16 HCST MOG ABCC9 DYNLRB2 CAVIN3 EPHB2 ARHGEF26 SULF2 GRIA4 DNAAF3 MFAP4 GAD1 EPHA7 HAPLN1 CALB1 PKMYT1 PRELP NCAPH ELAVL2 HPCAL1 HS3ST1 SLC38A11 ZEB2 GPNMB TCF19 DDAH2 YBX1 RAC2 CSF2RA IGLL5 MEF2C SNAPIN CDKN2C GRIA3 MAPT PDE1C C1QTNF3 ST8SIA3 LRRC8B RIT2 THSD7A NTF3 TLCD3B SMOC1 FGFBP2 CPVL PDLIM3 IVNS1ABP PTCRA SRGN BASP1 ITIH2 SELL CLSPN MSTN ZEB1 GPR171 TACC3 COXFA4L2 EIF1B ALOX5AP PCOLCE ASS1 HES1 TNFRSF21 STK32A DLC1 PRKX ANKLE1 FGR
